Paper: PMC9718822
Source: Rummagene, which extracts columns of genes from supplementary tables. Genes are given as human symbols even where the study used another organism, and not in the table's order.

Column: 41598_2022_Article_22688.nxml--Proteins
Caption: expressed “core” genes in all three stressed groups (GRIA1, DLG1, CDH1, THRB, NGEF, and PLCG**2**)  A brief summary of genes identified as ‘core’ (‘hub’) in the present studyCDH1GRIA1DLG1IKZF1FEZF2THRBPLCG2NGEF
Genes (20): ARHGAP25 CD53 FEZF2 FLI1 IKZF1 INPP5D MAPK11 MPEG1 NEUROD6 SFRP5 STMN2 TBC1D10C TRHR WNT10A WNT2 WNT3A WNT5A WNT7A WNT7B WNT8B

Column: 41598_2022_Article_22688.nxml--Proteins_1
Genes (20): ARHGAP25 ARNT CBL CD53 CTNNB1 FEZF2 IKZF1 INPP5D LDLR MAPK1 MAPK14 NEUROD6 PIK3C2B PRKACA SRC TBC1D10C WNT2 WNT3A WNT5A WNT8B

Column: 41598_2022_Article_22688.nxml--Proteins_2
Genes (20): ARNT CACNA1C CBL CTNNB1 ERG FEZF2 GAB1 GRIA1 HGF IKZF1 INPP5D MYH6 OXTR PIK3C2B PRKACA RARA SMARCD2 SRC USH2A WNT8B

Column: 41598_2022_Article_22688.nxml--Proteins_3
Genes (20): ARNT CACNA1C CBL COL7A1 CTNNB1 DLG1 FEZF2 GRIA1 HGF IKZF1 INPP5D LDLR NEUROD6 OXTR PIK3C2B PRKACA SMARCD2 SRC USH2A WNT5A

Column: 41598_2022_Article_22688.nxml--Genes
Genes (8): CDH1 DLG1 FEZF2 GRIA1 IKZF1 NGEF PLCG2 THRB
